Paper: PMC3507279
Gene lists read by software from the paper's tables and supplementary files (Rummagene). Names were converted to human gene symbols, whatever the organism studied; row order is not kept.

Column: AAN-58-330-s001.pdf-0-Unnamed_0
Caption: whereas the other 90 genes showed no significant difference between treated and untreated cultures (**Supplementary Table 1**)  Click here for additional data file
Genes (16): ACTB, CDH5, AFP, DNMT3B, DDX4, COL1A1, BRIX1, CD9, CRABP2, DES, CD34, LEFTY2, CTNNB1, CDX2, COMMD3, ACTC1

Column: AAN-58-330-s001.pdf-1-EBAF
Caption: whereas the other 90 genes showed no significant difference between treated and untreated cultures (**Supplementary Table 1**)  Click here for additional data file
Genes (23): GBX2, GCG, GAPDH, GAL, EOMES, IFITM2, IL6ST, GCM1, GDF3, GFAP, IFITM1, FGF4, GATA4, HBZ, FN1, GABRB3, GATA6, MNX1, IAPP, FOXA2, GRB7, FGF5, FOXD3

Column: AAN-58-330-s001.pdf-2-IL6ST
Caption: whereas the other 90 genes showed no significant difference between treated and untreated cultures (**Supplementary Table 1**)  Click here for additional data file
Genes (21): PAX4, MYOD1, PTEN, PECAM1, NODAL, LEFTY1, LIFR, LAMA1, OLIG2, NR5A2, LAMC1, KIT, NOG, NES, LIN28A, NEUROD1, LAMB1, MYF5, ISL1, PODXL, KRT1

Column: AAN-58-330-s001.pdf-3-PTEN
Caption: whereas the other 90 genes showed no significant difference between treated and untreated cultures (**Supplementary Table 1**)  Click here for additional data file
Genes (22): RUNX2, WT1, HBB, INS, SYP, SFRP2, TH, RAF1, SERPINA1, ZFP42, UTF1, CRIPTO, TAT, SYCP3, SOX17, SEMA3A, REST, SST, TERT, TFCP2L1, SOX2, TBXT
